Paper: PMC4532956
Gene lists read by software from the paper's tables and supplementary files (Rummagene). Names were converted to human gene symbols, whatever the organism studied; row order is not kept.

Column: ERC150268.nxml--Syndrome
Caption: clinical management approach. A summary of clinical features of each syndrome is shown in **Table 1**  Clinical features (penetrance) of PGL syndromes 1–5SDHDaSDHAF2aSDHCSDHBSDHA
Genes (5): SDHA, SDHAF2, SDHB, SDHC, SDHD
